Paper: PMC11286765 (part 5 of 8)
Gene lists read by software from the paper's tables and supplementary files (Rummagene). Names were converted to human gene symbols, whatever the organism studied; row order is not kept.

Column: 41598_2024_68109_MOESM2_ESM.xlsx-T_Cell_Clusters-Unnamed_3
Genes (195): EEF1A1, RPS2, TSHZ2, RPS21, NACA, EEF1D, LEF1, ST13, AIF1, PASK, INPP4B, DUSP1, EIF3E, TESPA1, RPL37, TOMM7, RPL10, RPS20, COMMD6, AQP3, ZBTB10, RPL15, RPL27A, RPL3, JUN, RPL4, RPL30, NOSIP, SLC40A1, RACK1, RPS16, RPL23, RPS27, CD40LG, EEF2, SATB1, RPS18, SERINC5, CMTM8, HNRNPA1, PRKCA, NDFIP1, RPL11, EIF3K, JUNB, SOCS3, FHIT, EIF1, TIMP1, RSL1D1, CD4, RPL34, EEF1G, EIF2S3, RPL6, RPS4Y1, SESN3, TPT1, SARAF, SPINT2, RPS5, SMDT1, PPA1, KLF2, ERP29, SELL, RPL23A, BTF3, PABPC1, RPS14, SH3YL1, TNFRSF25, RPS27A, RPL9, RPL36, RPS7, RPS17, UBA52, PPP1R15A, RPL38, RPS9, RPLP2, COX4I1, RPS4X, RPL22, RPL21, RPL32, THEM4, FOSB, RPL18A, MAL, RPS3, IL7R, RPLP1, CD28, ANP32B, RPLP0, RPL39, RPL7, AREG, NSA2, RPL10A, BEX2, PIM2, RNASET2, MYC, RPL35, EIF4B, RPL27, TNFAIP8, RPL17, C12orf57, RPS12, FXYD5, SCML1, RPS15A, RPL36A, FAU, EIF3L, LDLRAP1, RPL13A, RPL18, NAP1L1, RPL14, S1PR1, DNAJB1, LPAR6, GCSAM, ALKBH7, RPS3A, CRIP2, RPL41, TCF7, USP10, TMEM123, RPS8, IL6R, CCR7, SLC25A6, RPL26, FLT3LG, RPS29, UXT, RPS19, ANK3, C1orf162, RPL28, FOS, RPL7A, RPS15, GPR183, RPS6, RPL8, RPS23, RPS25, RPS28, RPL13, ARHGAP15, LTB, BIRC3, RPL12, LDHB, TMEM243, RPL29, SLC2A3, RPS11, HINT1, DGKA, RPL19, PFDN5, RPS26, RPSA, AP3M2, SERP1, COX7C, RPL31, ARL4A, TRAT1, TRABD2A, RPL37A, IL6ST, NPM1, EEF1B2, CD48, RPL35A, RPL5, UQCRB, ACTN1, CYSLTR1, ICAM2, SGK1, RPS13, RPL24, RPS10, EIF3H

Column: 41598_2024_68109_MOESM2_ESM.xlsx-T_Cell_Clusters-Unnamed_4
Genes (199): HSH2D, G6PD, CEP78, APOBEC3G, TBX21, IRF1, ABI3, CTSD, LPCAT1, TYROBP, MATK, C12orf75, PPP1R18, GFOD1, RASSF4, PDIA3, PRELID1, DHRS7, GNG2, GSAP, ZAP70, NDUFB7, TES, RUNX3, RHOC, NMUR1, PSMB10, RGS3, FGFBP2, LITAF, UBB, AOAH, HIPK2, HOPX, PTPN12, HLA-C, CD247, ASCL2, ARL4C, SERF2, ARPC5L, FLNA, IGF2R, EMP3, RAC2, CHST2, MYO1G, TSPAN32, TPST2, CST7, GPR65, CD63, SH2D1B, CTSW, KLRF1, CTBP2, FGR, FASLG, CD38, ITGAX, MBP, PRMT2, BST2, SYNE1, CX3CR1, PPP1CA, HMGN3, CLIC1, OSBPL5, UBE2F, PFN1, C1orf162, NCR3, MYL12A, FCRL6, LCP1, GZMB, CFL1, HLA-E, NCAM1, LYN, C1orf21, CD300A, IL2RB, PTGDR, MYL6, GZMH, ACTB, CCND3, ITGAL, CORO1A, ZEB2, PRSS23, IER2, CTSC, CD244, CYBA, AGTRAP, CD7, SASH3, HLA-A, PTGDS, NKG7, GK5, B2M, RNF213, CD53, KLF2, CEBPD, CD47, CLIC3, XBP1, FCER1G, TTC38, HAVCR2, RASSF1, PTPRE, PLAC8, CCL5, PTPN4, GSTP1, MYOM2, DBI, AKR1C3, ARPC2, TXK, PSMB9, CD99, SYTL1, USP28, UCP2, KLRC1, CXXC5, IGFBP7, STARD3NL, CD160, IFITM2, PYHIN1, MYO1F, OSTF1, S1PR5, GZMA, CDC42SE1, SH3BP5, CMC1, NDUFB2, SPN, KLRB1, TFDP2, PXN, KLRD1, LSP1, ADRB2, ABHD17A, MTSS1, ADGRG1, NCR1, ID2, FCGR3A, SH2D2A, SAMD3, LY6E, GNLY, GZMM, ITGAM, LAT2, XCL2, TGFBR3, APMAP, CCL4, TLN1, NHERF1, SRGN, HLA-B, PLEKHF1, IFITM3, PLEK, BIN2, SPON2, TGFB1, PRF1, MCTP2, EFHD2, ADAM8, HCST, CHST12, SLAMF7, PLAAT4, CYRIB, JAK1, THEMIS2, DOK2, CCL3, MSN, ITGB2, GNPTAB, MAPK1, RAP1B, IFITM1

Column: 41598_2024_68109_MOESM2_ESM.xlsx-T_Cell_Clusters-Unnamed_5
Genes (189): RPS29, GABARAPL2, HLA-B, TUBA4A, CALM2, PDCD4, FCRL3, RGS1, CCL4L2, HLA-DMA, CCL5, USP28, CD81, ETS1, YBX3, HSP90AA1, RPL27A, AKNA, NKG7, STK17A, DTHD1, RPL41, ITM2C, MCUB, CD8B, HLA-DRB1, SKIL, HLA-DQA2, HLA-E, APMAP, SRSF2, OAZ1, E2F3, IFNGR1, MCOLN2, COTL1, CTSC, CCR5, SLA, LAG3, TRIR, BTG1, H3-3B, CD44, EOMES, ENC1, SUB1, YPEL5, LYAR, RUNX3, CEMIP2, UBE2S, DNAJB1, ATP5F1E, TIGIT, B2M, UBC, CFLAR, PARP8, HLA-DPB1, WIPF1, DUSP2, TRAT1, CD8A, NAA50, AKAP13, CD3D, NR4A2, TMSB4X, CD74, KLRK1, FABP5, BICDL1, AMD1, CCSER2, DDX5, PYHIN1, LYST, CD3G, LEPROTL1, PIP4K2A, CXCR4, PPP2R5C, HLA-DQA1, PPP1R14B, PTP4A2, PIK3R1, CCL3L1, SLC7A5, MT-ND1, HCST, FHIP2A, CLEC2B, ZNF331, SAMD3, ARAP2, GZMA, CD84, IQGAP2, JUND, GNAS, EZR, CALM1, DUSP4, IL32, PDCD1, HLA-DPA1, CMC1, ITGA4, POU3F1, GUK1, HERPUD1, ISG20, NEK7, SLF1, CD99, IDS, SLAMF7, RNF19A, SYNM, TNFSF9, ZBTB38, F2R, GZMM, PTPRC, CXCR3, ZEB2, RAB27A, SYNE1, PLEK, CDC42SE2, SH2D1A, ZFP36, JMJD6, HLA-C, CLDND1, ITM2A, UBB, STK4, HLA-F, GCC2, CD27, METRNL, IFNG, DKK3, FOSB, TERF2IP, MT-ATP6, HNRNPH1, MYADM, MXD4, WNK1, SARAF, NR4A3, APOBEC3G, GZMH, TPRG1, SRGN, SYTL3, EIF1, KLRG1, CRTAM, CREM, ATP1B3, TNIP3, NIN, FYN, MS4A1, CCL4, HMGB1, CNOT6L, PSMA7, AOAH, GGA2, HLA-DQB1, ZFP36L2, CST7, CYBA, CD2, HLA-A, SRSF7, RSRP1, GZMK, DNAJA1, IFI16, CXCR6, HLA-DRA, ATXN1, RPL23A

Column: 41598_2024_68109_MOESM2_ESM.xlsx-T_Cell_Clusters-Unnamed_6
Genes (190): RPL7A, NELL2, S100A11, RACK1, CAMK4, LPIN2, TTC39C, RPS25, GPR183, TRADD, RPS27A, PBX4, IFI44, ERN1, SARAF, RPL34, CD96, RPS27, RPL19, CDC14A, KDSR, SYNE2, TCF7, S100A4, PPDPF, RPS12, CD2, CDC42EP3, RPS24, FTH1, SPOCK2, TXNIP, AQP3, RPS14, IL2, CYB561, IL32, BTG1, RPL39, CD82, DPP4, RPLP2, B2M, RPL11, REX1BD, MTERF4, EEF1B2, PDE4B, PDE4D, RPS19, OCIAD2, RPL3, IGFBP3, RORC, PAG1, VSIR, TRAT1, MT-ND3, TPT1, RPS3, RPS3A, RPL35A, RPS28, RPL10, LTB, CCL5, AHNAK, RPL36, SESN1, RPS18, MT-ND2, SH3BGRL3, PCNX2, TNFAIP8, NCF1, JAML, SMAD3, LTK, RPLP0, STK17A, LYAR, S100A10, THEMIS, PLP2, SLAMF1, ODF2L, NOP53, PATJ, B3GALT2, CD3D, ITM2B, GIMAP7, HINT1, CD6, RPL38, PDCD4, RPL18A, CCR6, CD52, KLRG1, VIM, SIT1, MT-ND1, MYBL1, ACAP1, ANXA1, CD3E, TNFRSF25, YWHAQ, SLC4A10, RUNX2, NSG1, EML4, RPL35, ZFP36L2, RPS7, THEM4, RPS29, RPL23A, KCNA3, MCUB, RPS21, PTPRCAP, CXCR3, PBXIP1, S100A6, EEF1A1, DYNLT3, IL7R, CTSB, FAU, RHOU, MT-CYB, STAT1, RPS6KA3, RPL37, TARS3, FHL1, ERO1A, RPL12, KLRB1, KTN1, CTSH, UBXN11, CD3G, RPS5, TC2N, RPL41, CD44, RESF1, GIMAP4, RPSA, PARP8, TP53I13, RPLP1, RPL28, SEPTIN1, RPL18, RPL8, IL4I1, RPL13, PLAAT4, FLT3LG, CERK, RPL32, GZMK, EMB, RPL30, TNFSF13B, RPL14, GPR171, COTL1, RPS15A, RPS4X, ARHGAP15, TOMM7, SAMSN1, RPS2, ADAM19, IFNGR1, PERP, RPS23, CCR2, PTGER2, RPL36AL, CD4, LGALS3, INPP4B, TMEM14C, RPS15

Column: 41598_2024_68109_MOESM2_ESM.xlsx-T_Cell_Clusters-Unnamed_7
Genes (196): MYL6, PPM1G, TNFRSF18, BBLN, TNFRSF9, HTATIP2, EPSTI1, TFRC, ZC2HC1A, HLA-DPB1, GPRIN3, GADD45A, FOXP3, IL1R2, IFNAR2, NFKBIA, ARPC1B, DUSP16, RAB11FIP1, CD74, SAMHD1, SUMO2, ARL6IP5, NDUFV2, ZC3H12D, TP53INP1, UBC, P2RY10, GK, LAPTM4B, PBXIP1, FBLN7, TNFRSF4, H3-3A, CACYBP, SRGN, TXN, IPCEF1, ZC3H7A, RILPL2, CD4, CHN1, PMAIP1, DNPH1, UGP2, MAST4, CCDC167, OAZ1, RHBDD2, PKM, IKZF4, PHLDA1, TIAM1, PHACTR2, CD28, IFI16, MAF, EZR, ZBTB38, METTL8, RGS1, HACD1, NIBAN1, RTKN2, SNX9, TANK, SEC11C, CTSC, PRDX1, HLA-DRB5, BIRC3, GLCCI1, SEC14L1, TYMP, SLC25A3, ARGLU1, RBPJ, S100A4, SLAMF1, CNIH1, RNF19A, LIMS1, RORA, EID1, YWHAB, HLA-DQB1, IL32, CD2, CFLAR, CADM1, ICOS, GPX1, ACP5, UCP2, TIGIT, RPS27L, SPOCK2, FAS, TMEM154, THADA, ETS1, NCF4, HLA-DPA1, PIK3IP1, DUSP4, SIRPG, ARID5B, GAPDH, TBC1D4, SMAP2, HLA-DRB1, GLRX, STAT3, TNFRSF1B, PRDM1, HLA-DQA1, CARD16, NAP1L1, FTH1, IL2RA, BTG3, VDR, LAYN, FKBP1A, CORO1B, ITM2A, NAMPT, PIM2, BATF, STK17B, SMS, CCR4, CDKN1B, PAK2, CD44, SAT1, TOX2, TRAF3, LAIR2, CTLA4, F5, CD3D, MSI2, SLA, COX17, FANK1, USP15, TTN, NR3C1, FOXO1, RAP1A, GMFG, MAGEH1, SAMSN1, CD27, PARK7, ISCU, SH3BGRL, VMP1, CUL9, GBP2, PELI1, BACH1, CDV3, NDUFA13, ICA1, TNFAIP3, CD79B, LTB, CD59, HLA-DRA, GBP5, NCK2, ENTPD1, CLEC2D, PTTG1, CREM, TNFRSF25, SOD1, HDIP1, HLA-A, ZNRF1, PHTF2, STAM, ZNF292, SESN3, NABP1, IKZF2, IL6ST, HLA-DMA, CCR6, B2M, GATA3, TLK1, IL1R1, REL

Column: 41598_2024_68109_MOESM2_ESM.xlsx-T_Cell_Clusters-Unnamed_8
Genes (193): ITGAM, FGFBP2, ACTB, C12orf75, S100A6, IRF1, GZMK, NKG7, CD8A, LCP1, HLA-E, SASH3, ABHD17A, USP28, PXN, LITAF, CD99, KLRG1, CTSW, FGR, RUNX3, APOBEC3G, JAKMIP1, CLIC1, PFN1, CHST12, ADAM8, ANXA1, ADRB2, DSTN, PTMS, TGFB1, PSME1, SYNE1, TTC38, XBP1, PLAAT4, PRF1, VCL, PSMB9, PRSS23, NHERF1, S100A10, GZMB, PPP1CA, BIN2, HOPX, MYL12A, APMAP, CALM1, FLNA, PPP1R18, ARPC1B, LYAR, MATK, TPM3, YWHAQ, SH3BGRL3, ATP2B4, F2R, CX3CR1, CDC42EP3, MYBL1, GSTP1, CORO1A, GUK1, PYHIN1, PPIB, CFL1, HLA-DPB1, PPIA, HLA-DPA1, GZMH, PLEK, MBP, C1orf21, TBX21, LCK, LGALS1, ITGB7, RAB29, MYL12B, EMP3, GZMM, LILRB1, B2M, ANXA6, EOMES, PTP4A2, ZNF683, RAP1GAP2, AHNAK, RAC2, CDK2AP2, ARPC5L, KLF2, EFHD2, GAPDH, ACTN4, ASCL2, CST7, MYO1G, TMEM50A, SSBP3, PAXX, LPCAT1, SELPLG, TPST2, PTGDR, ITGB1, LY6E, ARL4C, KLRD1, GNG2, PLAAT3, MYO1F, MT-ND5, CAP1, DOK2, PTPRCAP, PSMB8, PLAC8, SPN, CD3E, S100A4, AOAH, ZEB2, AKNA, GZMA, CD52, HLA-B, LAG3, RAP1B, IFITM1, SAMD3, ANXA2, MT2A, SLC75A1, SSBP4, GBP5, PRR5L, MYL6, MT-CO1, CD74, POFUT4, FCGR3A, ARPC2, SEPTIN7, SERF2, CCL4, PTPRC, SPON2, MSN, SLAMF7, RNF213, ZAP70, OAZ1, SH2D2A, TTC16, CYBA, STOM, ADGRG1, HLA-A, S1PR5, PATL2, SUN2, TSPAN32, GNLY, TGFBR3, UBB, CTSC, HLA-DRB1, CMC1, IFITM2, CCL5, CD300A, FCRL6, HCST, RASSF1, HLA-C, CD8B, LSP1, CALR, DNAJC1, DUSP2, SYNE2, ITGAL, IL32, TSEN54, PSMB10, ABI3, MT-ND4L, ITGB2

Column: 41598_2024_68109_MOESM2_ESM.xlsx-T_Cell_Clusters-Unnamed_9
Genes (196): PRDX5, POMP, BIRC5, PFN1, GRK2, CKS1B, TUBB, GNAI2, ATP5PF, SMC4, ERH, CARHSP1, DRAP1, ATP5MC3, ATP5F1E, MYL12B, COX6C, TNFRSF18, COX8A, ATP5F1C, MACROH2A1, CD81, COPS9, TUBA1B, TMIGD2, GSTP1, RANBP1, MAZ, UQCRQ, JPT1, ATP5IF1, CD63, CKLF, PHYKPL, SLC16A3, ATP5F1D, FCER1G, PPP1CA, TMSB4X, PSMA4, ATP5MK, IDH2, CHCHD2, DBI, EIF4A1, CD7, ACTR3, YWHAE, ATP5PD, CXXC5, HMGN1, IL2RB, PCLAF, MRPL51, ATP5MF, ZWINT, YWHAH, SLC25A5, RRM2, SMC2, CENPF, S100A13, LSM3, HMGB2, SNRPB, RAN, TRIR, RACK1, HPRT1, SELENOW, HNRNPA3, LSM4, LAT2, IFT25, LDHA, SF3B6, MAD2L1, CORO1A, NDFIP2, ATP5F1B, SEPTIN7, SERBP1, ATP5MJ, ANXA2, CBX3, RTRAF, FIBP, PSME2, NUSAP1, HMGN2, BLOC1S1, NDUFB3, MZT2B, UBE2S, AP2S1, PKM, ACTB, HOPX, SELENOH, H2AZ2, SNRPG, PCNA, FKBP1A, TXN, GAPDH, TPI1, CAPZA1, STMN1, ENO1, ARPC3, HMGB1, TOP2A, H2AX, SUMO2, LCP1, MPG, PTMA, PRELID1, ANP32E, HNRNPAB, SIVA1, SKA2, ITGAE, UQCRH, CALM3, EIF5A, OAZ1, RPA3, KRT81, UBE2C, CFL1, ARPC5, CAPG, STMP1, ATP5MC2, MYL6, ID3, DYNLL1, GZMA, SEC11A, RAC2, ARPC4, U2AF1, UBB, BANF1, ARPC2, TYMS, OSTF1, H2AZ1, MKI67, SET, ARPC1B, KRT86, ATP5MC1, ATP5MG, SNRPD1, NAA38, KLRC2, LGALS1, RBX1, PTPN7, PARK7, COX5A, HNRNPA2B1, CTSD, ATP5F1A, ATP5ME, COTL1, CD38, DUT, SRSF3, PTTG1, TUBB4B, CKS2, TYROBP, LSM2, RHEB, TMPO, H3-3A, PSMD8, ASPM, CDK1, YBX1, DEK, DTYMK, CLIC1, GNAS, PHF19, POLR2L, ACTG1, ELOB, NDUFS8, MAD2L2, ATP5PO, VDAC1, GNG5

Column: 41598_2024_68109_MOESM2_ESM.xlsx-T_Cell_Clusters-Unnamed_10
Genes (180): ZNF638, MGP, SETX, NLRC3, TNRC6B, ITGA4, VPS13D, PAG1, NSD3, HECA, BIRC6, MLLT6, NKTR, TC2N, MT-ND1, TTC39B, PDE7A, PLEC, SEMA4D, ARAP2, STX16, TUT4, SYNE2, HELB, PCSK7, MT-ND3, PHC3, HELZ, KMT2C, ARGLU1, AHNAK, MYCBP2, SLFN12L, ATOSA, SUGP2, DGKA, SEPTIN2, DOCK8, GPRIN3, MT-ND4, EPB41, MAPK1, HNRNPH1, NIBAN1, MYH9, DDX17, TGFBR2, RSRP1, AAK1, NPIPB5, RIPOR2, LNPEP, TMC8, SMARCA2, ATRX, PTBP3, ATXN7, PTPRC, RBM26, DYNC1H1, BLTP1, ATP8B2, TASOR, IKZF1, FYB1, RNF213, VPS13C, SPG7, CELF2, SEPTIN6, PRRC2C, UHRF2, GOLGA8B, ARID1B, EML4, N4BP2, SMCHD1, WIPF1, AGO2, SYNE1, ETS1, SCML4, NLRC5, ZBTB38, CFLAR, ANKRD36, NCKAP1L, RICTOR, ANKRD36C, KANSL1, NSD1, TRIM56, OGT, DIP2A, N4BP2L2, INS, BRWD1, SRRM2, LENG8, ZNF292, IL6ST, CBLB, MT-ND5, MT-CO3, MSI2, JAML, KLRK1, MAVS, MT-ATP6, WNK1, PPP4R3A, NABP1, HERC1, MBNL1, SNRNP70, PARP8, SORL1, MT-ND2, CXCL8, PCM1, ATF7IP, SNTB2, PNISR, POLR2J3, CDK13, ATXN1, KMT2A, NIN, UTRN, MDM4, BCL11B, AKAP9, PRRC2B, OGA, SF3B1, CELF1, DDX39B, ARHGEF1, SMG1, AKAP13, YIPF4, RBM5, ITK, PCNX1, NIPBL, SERINC5, RPS6KA3, INPP4B, SLFN5, TTN, SRSF11, HNRNPU, LUC7L3, GOLGA4, ASH1L, ATM, MT-CO1, SLC4A7, ANKRD12, TNRC6A, CD84, ANKRD44, AKNA, RBL2, BTN3A1, ZNF207, RESF1, EMB, KDM5A, BPTF, TTC14, IKZF3, MACF1, ERAP2, C11orf96, CLEC2D, DDHD1, FKBP5, GOLGA8A, TGOLN2

Column: 41598_2024_68109_MOESM2_ESM.xlsx-T_Cell_Clusters-Unnamed_11
Genes (193): FXYD5, RELB, CNBP, EEF2, EIF1, UBC, RGCC, MCUB, NME2, VIM, IL7R, RGS14, CD3E, DNAJA1, EIF4A2, ANKRD44, CD44, SOCS3, HSP90AA1, TNFRSF25, PAG1, ANXA6, INPP4B, H2AX, ATP1A1, CD28, CSRNP1, COTL1, TSC22D2, SEPTIN9, NAPA, MYADM, NR4A2, METTL26, LAPTM5, SGK1, IER2, CD4, LAT, ATP5MG, GSTK1, EGR1, PTPRCAP, SERINC5, RPLP0, BHLHE40, TAGLN2, TUBB, MT-ATP8, CRIP1, TRABD2A, MAN2B1, ARHGAP15, ZFP36L1, FOSB, MYLIP, FLT3LG, RPL4, GADD45B, PLP2, ATP5MK, PNP, H3-3B, TLE5, CDKN1A, SNRPN, ATP5F1D, CD40LG, MT-ND6, PLK3, HSPA1A, CD82, CDC37, TUBB4B, CD69, HSP90AB1, GNB2, TAGAP, PCBP2, MT-ND5, TUBA1A, NFKBIZ, IER5, CCNH, LIMD2, MT-ND4L, CNN2, ATP5PD, NBPF26, CAPN2, PPP1R15A, PABPC1, TMBIM1, TNF, IFITM1, PKM, SERTAD1, INTS11, CD5, HSPA5, LTB, ARHGAP45, TRADD, VCP, RGS2, LMNA, TRIR, EEF1A1, EEF1G, SRSF7, SHISA5, PLSCR3, RBKS, ATP5MC2, NFKBIA, RAC2, JUNB, PFN1, AHNAK, NSD3, IFITM2, RIPOR2, SQSTM1, GDI1, PIM2, S1PR1, RSRP1, HSPH1, ADGRE5, SARAF, LDHB, PAXX, ZFAND2A, GATA3, UBB, SLC40A1, WASHC1, ZFP36, SELENOT, HSPA8, ZYX, TNFAIP3, TENT5C, ATP5MF, TIMP1, TUBA1B, ATP5PB, JUN, FYB1, LCP2, ATP5F1B, HLA-B, ELOB, KLF6, LCK, ANXA1, CORO1A, EIF3L, CITED2, NR4A1, SEPTIN1, REX1BD, MAL, NOSIP, PLCG1, KLF2, RACK1, DUSP1, CCNL1, CD6, BTG2, VSIR, ALDOA, H2AC19, RNASEK, DNAJB1, PBXIP1, FOS, ZAP70, NOP53, BRD2, SLC2A3, CTSB, ATP5F1E, ACTB, AQP3, IVNS1ABP, ARL4A, PPDPF, TESPA1, TCF7, NEU1, HSPA1B

Column: 41598_2024_68109_MOESM2_ESM.xlsx-T_Cell_Clusters-Unnamed_12
Genes (182): MYDGF, PNPLA2, LEF1, SARAF, CRIP2, PAQR8, MICOS13, EXOSC5, SEPTIN1, FKBP8, TRIR, NHP2, ATP5F1D, PPP3CC, SLC25A39, ATP5MC3, RNASET2, HBA1, NOSIP, BCL2L1, HBM, RPL4, PTPRCAP, EEF2, MYL4, KRT1, ATP5PD, HBB, HSPB1, ALAS2, MYC, FLT3LG, GYPC, HBD, HSPA8, MEA1, GPSM3, HBA2, STMN3, TLE5, PPDPF, FCMR, MT-ND6, MAP2K3, CCR7, RPS8, LIMD2, PTDSS1, CA1, UBXN6, LTB, SYNGR2, MAN2B1, MAL, RPL8, ATP5PB, ATP6V0C, STRADB, TRAPPC5, MKRN1, EIF3L, AHSP, ELOB, IL17RA, SLC25A37, DMTN, UBE2L6, NAXE, MT-ATP8, IFITM1, LDOC1, FYRD1, LTA, SNCA, EEF1G, LSM8, CDC25B, REX1BD, SEM1, YBX3, NME2, ATP5MC2, SNRPD2, PAXX, ATP5F1B, RPL32, FECH, ATP5F1A, WASHC1, R3HDM4, EMP3, NOP53, NSD3, CD3E, APP, TRIM58, TUBB, GABARAP, RPS4Y1, ATP5MK, MRFAP1L1, HBQ1, AQP3, RPL39, RPS13, FKBP2, PSMB10, PSMF1, RCC1, SNRPN, ATP5ME, DCAF12, HACD4, C11orf98, RAMAC, GRINA, ATP5MF, SEPTIN6, TMEM35B, RPS5, ADIPOR1, SELENBP1, YOD1, CNBP, TRABD2A, RACK1, LIME1, FTL, LDHB, PCBP2, MRTFA, FBL, OXA1L, UQCR11, PFN1, PKM, EGLN2, SLC4A1, GMPR, C14orf93, PLSCR3, NCOA4, EEF1A1, SMYD2, ATP5MJ, MCUB, FAAP20, RNF167, MPP1, MT-ND4L, PLCG1, SELENOF, FXYD5, ATP5MG, ATP5F1E, NPC2, UROD, TECR, ARMH1, NFIX, FYB1, CISH, MTLN, ACTB, MIMS2, PDZK1IP1, RPLP0, BNIP3L, S1PR1, RIOK3, RPS12, PPP2R1A, CD52, CNN2, RIPOR2, ERGIC3, PTOV1, FBXO7, C12orf57, BLVRB, RNF10, SELL

Column: 41598_2024_68109_MOESM2_ESM.xlsx-T_Cell_Clusters-Unnamed_13
Genes (182): TCEAL4, GATM, CTRC, GLUL, CXCL14, APOD, CD8B, KIAA0513, IKZF3, CXCR6, CPA2, CTRB2, AMY2A, PDCD4, CXCR4, TFF3, TXNIP, KLK1, IL7R, PLAAT4, NIBAN1, ALOX5AP, STING1, NMT1, ANKRD28, CD99, CFD, KLRC1, GOLGA8B, THEMIS, SPINK1, ZFP36L2, MDFIC, TOB1, MSH3, MT-ND1, R3HDM2, CD2, XCL1, AMY2B, MT-ND3, MT-CYB, CELF2, MICOS10, PLXND1, CFLAR, CELA2A, DCN, DDX5, TARS3, CCL4, MT-CO1, SPSB2, AAK1, GABARAPL1, PAXX, NFIA, CD81, EMB, SYCN, N4BP2L2, GLIPR1, SLF1, GCHFR, FKBP5, ITM2B, SMPD3, DDX17, SLFN5, CST3, ITGA1, SEPTIN1, CD8A, FKBP11, CD96, KLF13, PRSS1, BOD1L1, SYTL3, ERN1, SEPTIN7, PRSS2, PNLIP, BCL11B, PLA2G1B, PDK4, CYTIP, PTGER4, JAML, SNTB2, S100A9, RNASE1, CKLF, CD63, CD69, CD24, GPR171, CEL, MT-CO3, CTRL, ANXA1, NSMCE3, YPEL1, AZGP1, PPM1K, CDV3, PHF3, SEPTIN6, PARP8, PIK3IP1, H1-10, KLRD1, KMT2A, SPRY1, HERPUD1, CPA1, CUZD1, CTRB1, AOC1, SFRP2, REG1A, PNLIPRP1, PDIA2, ZBTB16, TMX4, DMAC2L, RESF1, KLRC2, IL2, GPR155, MT-ND4, GCC2, CD9, ZNF683, CELA2B, CELA3B, MT-ATP6, PRDM1, TC2N, CCL5, RFLNB, REG1B, GP2, MT-ND2, CTSD, APBA2, CLPS, CPB1, ATP1B1, LGALS3, BTG1, SLC66A3, XCL2, PRRC2B, NCOR2, RBIS, FXYD2, HMGB1, ARHGAP18, CD3G, ITGAE, ID2, MT1G, CELA3A, TSC22D3, ZRANB2, UBL3, ANKRD11, FBXO2, KLRK1, SMURF2, PAG1, ODF2L, PRSS3, TLE5, DAPK2, IKZF1, NUPR1, DDIT4, CHST12, SRRM2, STK17A

Column: 41598_2024_68109_MOESM2_ESM.xlsx-T_Cell_Clusters-Unnamed_14
Genes (197): POMP, CRYBG1, DUSP4, OAS3, HLA-B, SNX6, PFKP, SP100, DRAP1, PGK1, SOCS1, RNF19A, XAF1, ATP1B3, DDX3X, TYMP, SAMD9, SPPL2A, IFIH1, GLS, HSH2D, OAS1, IFI44L, HAPLN3, SP110, NAPA, PARP12, ZNFX1, RTP4, APOL6, PGAP1, TOP1, PRKX, PMEPA1, CREM, PARP10, IFI16, HLA-E, IFIT2, EIF2AK2, EPSTI1, PLSCR1, H3-3B, IRF9, PSME2, IFIT5, HERC6, NT5C3A, PSMB8, XRN1, APOL2, CMPK2, BAG1, NARF, TRIM22, UBE2L6, PHF11, ARF6, HELB, GNG5, UBC, GBP5, STOM, NUB1, CAPN2, FRMD4B, CALCOCO2, FAM177A1, SMAD7, OASL, TRANK1, LDHA, CARD16, PSMB9, GPBP1, MX1, CXCL8, ZBP1, PSMA2, CD38, CHST12, ETV7, DDX60L, TRADD, GBP1, NMI, DDX60, PSME1, TNFSF10, DTX3L, BAZ1A, TMEM123, USP15, RNF213, MYD88, GBP2, INS, IFI6, PNPT1, CALM2, PPP2R2A, SAT1, HLA-A, METRNL, CCND2, TRIM38, IFI35, CNP, LY6E, S100A11, HLA-C, RIGI, MSN, DHX36, SAMSN1, NDFIP2, SUB1, B2M, TPM3, IFIT3, RGS1, SLFN5, PML, APOBEC3G, SAMD9L, OAS2, GBP4, SPATS2L, WIPF1, PDE4B, RUNX3, CD164, IRF7, SHFL, RBPJ, SETX, BCL3, PPP1CB, ALOX5AP, CTSS, ADAR, CLEC2D, LGALS9, LAMP3, BST2, TAPBP, RBCK1, SLC7A5, IL2RB, BRD1, ZCCHC2, HERC5, CDKN1A, CHMP5, DDX21, PPM1K, MX2, ARAP2, MCL1, RSAD2, LDLRAD4, SRGN, OGFR, STAT1, SMCHD1, PCGF5, IFITM2, EHD4, AKAP13, STAT2, TAP1, PI4K2B, ISG20, FAS, CDV3, MT2A, IFITM1, UTRN, STK17A, SBNO2, SRSF2, HELZ2, PARP14, IFI44, IFIT1, TMX1, PARP9, LAP3, USP18, LAG3, ELF1, MAP3K8, TRIM25, TRIM21, N4BP1, ISG15, IRF1

Column: 41598_2024_68109_MOESM2_ESM.xlsx-T_Cell_Clusters-Unnamed_15
Genes (196): MEF2C, CYRIB, ADAM28, ANKRD12, NFKBIA, AQP9, IRF8, BANK1, SCAF11, MIDN, TNRC6B, CXCR4, HVCN1, TNFAIP3, PTPRE, CD37, PPP1R15A, H3-3B, IFI16, YPEL5, DDX3X, ARID1A, LAPTM5, EVI2B, CCL5, AFF3, CST7, BCLAF1, CD74, BLK, MCL1, PRKCB, FPR1, HLA-DRA, UTRN, CXCR2, TPM3, SWAP70, TRAF5, NCF4, MARCKS, CTSS, JUNB, STK4, KLF6, CMTM2, USP15, MOB1A, PTPRC, PARP14, SDCBP, CELF2, CCPG1, TXNIP, RAB11FIP1, USP9Y, TNFRSF13C, ATP6V0B, SAT1, OSER1, IRF1, S100A9, NABP1, RGS2, NR4A2, CDC42, FNBP1, LYST, MS4A1, NAMPT, RPL23, DUSP1, SETX, SKAP2, VPREB3, DNAJA1, RBM39, SMIM14, PPP1R12A, BAZ1A, INPP5D, SNX2, MXD1, RNF19A, JUND, TALDO1, PLEKHA2, DHX36, CD83, VASP, RUNX3, BCL2A1, ATM, SRGN, FTL, CD55, STAT3, IDS, C5AR1, ROCK1, VAMP2, MNDA, CR1, CD79A, ORAI2, FOS, CMTM6, ITSN2, XPO6, IFRD1, WSB1, HLA-DPB1, CD53, BAZ2B, RASGEF1B, SMAP2, ACTR2, HLA-DRB5, BOD1L1, LST1, MT-ND4, LITAF, BCL6, FCGR3B, TRIM38, PMAIP1, ANKRD11, P2RX5, SELL, IQGAP1, LRRK2, BCL11A, CCL4, LYN, NCF2, KDM6B, GCA, TCF4, TNFRSF13B, VPS37B, SOD2, HSP90AA1, GNAI2, HLA-DRB1, RALGPS2, HLA-DQA1, DENND3, GRB2, FTH1, CSNK1D, CSF3R, PLCG2, NCF1, HNRNPH1, S100A8, BTG2, REL, SPI1, CFLAR, UBC, TSC22D3, SLC25A37, MAP3K2, MKNK2, SMCHD1, PIK3AP1, H3-3A, SP110, SFPQ, RPS10, BRD4, BASP1, SP100, STK17B, HLA-DPA1, TMEM154, ACSL1, IER2, G0S2, JMJD1C, TET2, TPR, FAM133B, ZFP36, HLA-DQB1, CYBA, FOSB, SLC11A1, HERPUD1, SERPINA1, NUMB, ZFP36L1, OAZ1, DRAM2, ARHGAP24, BACH1

Column: 41598_2024_68109_MOESM2_ESM.xlsx-B_Cell_Clusters-Unnamed_1
Genes (193): CD63, SPCS2, DAD1, VKORC1, MRPL57, ATP5PF, TRAM1, H1-10, KRTCAP2, TMEM258, ATOX1, KLF13, SERP1, LMAN2, SRM, CDV3, REX1BD, CHID1, SELENOS, NDUFS6, KDELR1, PRDX1, ATP5ME, CALU, GLRX, DNAJB11, ERLEC1, CNPY2, RRBP1, SNU13, TNFRSF17, SEC62, CD59, P4HB, ATP5MC2, LMAN1, GUK1, PHPT1, SEL1L, REEP5, PRDM1, COPE, HDLBP, SEC61A1, SDC1, MANF, SEC11C, NDUFB7, PRDX5, CALR, TECR, TYMP, RACK1, COX7A2, SPAG4, MEI1, CHPF, HERPUD1, CUTA, ATP5MG, ATP5PD, PSME2, ELOB, CRELD2, DSTN, ANKRD28, TMEM59, TXNDC5, PRELID1, DERL1, ATP5F1A, ARF4, NDUFB4, ATP5MJ, PRDX2, SERF2, LY96, MESD, PRDX4, SSR4, FCRL5, VIM, TMED2, FKBP11, NDUFA1, COPS9, SEC61B, SUB1, SPCS3, ATP5MC3, COX5A, FTL, SDF2L1, PDXK, NDUFB11, ERGIC3, ATRAID, HSPA5, TXNDC15, NPC2, POLR2L, ATP5IF1, JCHAIN, NDUFA3, HM13, SLAMF7, SEC61G, GNAS, TENT5C, SELENOM, MLEC, KRT10, TMED9, UBE2J1, PLPP5, SSR3, NAA38, DNAJC1, BSG, TMED10, SIL1, IFNAR2, NME1, SPCS1, SARAF, TXNDC11, LRPAP1, CREB3L2, GAS6, DERL3, TXN, OSTC, LGALS1, SELENOT, HSP90B1, TMEM205, CD38, PIM2, MZB1, PDK1, ATP5F1E, DDOST, MYDGF, GSTP1, FKBP2, XBP1, NUCB2, PDIA4, TMEM208, AURKAIP1, FNDC3B, ERN1, DNAJC3, NANS, SRPRB, IGLL5, CLPTM1L, OST4, RABAC1, NENF, TMEM147, SRPRA, ATP5F1D, CYBA, DNAJB9, TMBIM6, PDIA6, ALG5, RPS27L, ATP5MF, KDELR2, HSPA1A, ITM2C, TMEM238, SELENOK, CPEB4, ATP5MC1, DPP7, LAMP2, CANX, UQCRQ, RPN2, FNDC3A, COXFA4, CCPG1, AKR1A1, ARSA, CHCHD10, PPIB, OS9, PSAP, ATP5MK, SEC14L1

Column: 41598_2024_68109_MOESM2_ESM.xlsx-B_Cell_Clusters-Unnamed_2
Genes (183): RAB11FIP1, BANK1, SAT1, NR4A2, RESF1, SRSF7, LAPTM5, HLA-DQA1, RPL13A, DDX3X, SERTAD1, CSRNP1, TRA2B, HSP90AA1, TUBA1A, RILPL2, TENT5C, SRSF3, SBDS, EZR, WSB1, HLA-DRA, SEPTIN9, RPL38, TOMM6, CHORDC1, CXCR5, VPREB3, FAM133B, SELENOK, SNU13, UBB, MIDN, BTG2, RPS11, RACK1, ATP1B3, RPS27, CKS2, SFPQ, ZFP36L1, HLA-DRB1, ATP5MG, BCL2A1, RPS17, RPL7, NUP58, DDX21, HNRNPU, IDS, YME1L1, MT-ND1, JUND, TNFRSF13C, RPS21, TSPYL2, TMBIM4, CEMIP2, PRDM2, RPSA, RBM39, ADGRE5, BTG1, PTPRC, GPR183, ARL4A, CYCS, HSPE1, RPS14, DDX3Y, ATP6V0C, ZNF331, SEPTIN7, POLR1F, RPL23, FOSB, HSPH1, KLF6, RPLP2, SARAF, NAMPT, HSP90AB1, PTMA, HLA-DPB1, ZFP36, SLC2A3, NME2, CD83, RPL31, TUT4, CREM, NR4A3, RPS16, SELENOT, REL, SMIM14, H3-3B, YPEL5, CD52, RPS25, DUSP2, VPS37B, RPL28, CD37, PMAIP1, DUSP1, NAP1L1, RPL39, CHD1, AREG, LDLRAD4, SWAP70, IDI1, TNFSF9, IKZF3, FCMR, RPS18, HLA-A, HNRNPA0, IRF8, CD24, FUS, ATP5F1E, IER2, TNFRSF13B, NPM1, SKIL, EGR1, PRMT9, RPS23, RASGEF1B, MT-CO3, AFF3, CD69, TIPARP, RGS2, TRIR, MS4A1, IFRD1, KDM6B, RPL27A, ARHGAP24, NUCLEOLIN, NFKBID, RPL11, PABPC1, EEF1G, MAP3K8, ZBTB10, SRSF5, LY9, RPS8, ATP5MC2, DDX24, RPL30, RPL36A, CXCR4, RNASEK, EIF1, RPL17, RPS20, YWHAZ, FOS, RPL23A, JUNB, CD48, ELF1, LTB, CCNL1, PPP1R15A, CHMP1B, HLA-DQB1, RPL9, MT-ND2, BCLAF1, NR4A1, EGR3, DDX5, RSRP1, CMTM6, SF1, DNAJA1, JUN

Column: 41598_2024_68109_MOESM2_ESM.xlsx-B_Cell_Clusters-Unnamed_3
Genes (181): RPS19, EEF1A1, CFAP97, PRKCB, ATP5MF, ATP5PD, DEK, LTB, SSPN, RPL38, AK6, NAP1L1, BANK1, RPS12, LY86, RPL13, CD82, RPL39, NME2, IFT57, RPL41, SELENOH, RPL3, ATP5F1E, RPS26, MS4A1, ATP5PB, LAPTM5, MT-CO2, NPM1, WASHC4, RPS9, RPS24, LSM8, MT-ND1, RPL22, UQCR11, RPS4Y1, BCL11A, RPS3A, RPL18, RPL18A, SMIM26, YAE1, RPS21, RPS11, RPL10, RPS20, PTMA, NOP53, RPL21, RPLP1, SP110, RPS16, RPS6, RPS13, RPS18, SRSF5, CRIP1, RPL27A, RPL30, NDUFB8, RPL14, RPL10A, MT-ND4, RPL15, RNASEK, RPL8, EZR, MT-CO3, TOMM6, EIF3F, RPS27A, RPL4, RPL7A, SNU13, TNFRSF13B, EEF1B2, RPL35A, RPL36A, SMIM14, HLA-DRB1, RPS15A, PSMA2, RPL28, CD37, RPS27, RACK1, TXNIP, RPL31, PABPC1, TUT4, RPS4X, RPL29, RPSA, RCSD1, ATP5MG, NACA, RPL27, EIF3E, CD48, PFDN5, RPS25, FAU, RPL23A, BLK, LSM7, RPL34, UBA52, WEE1, RPL11, RPL32, RPL12, TMBIM4, RPL26, RPS5, RPL7, RPLP2, RPS15, BAIAP3, TRIR, TNFRSF13C, ATP5MJ, TMSB4X, EEIG1, RPL17, RPL37A, RPS17, MRPL57, MT-ATP6, BTF3, RPL13A, RPS10, RPL36, ATP5PO, SARAF, RPL5, SEPTIN9, RPS23, RPL9, SELENOF, ATP5ME, RPS14, COPS9, RPS8, RPS2, ELOB, ATP5MC2, RPS3, RIPOR2, HNRNPA1, ATP5IF1, BTNL9, ATP5MK, HLA-DPB1, RPS7, EEF1G, MICOS13, RPL19, RPL35, AIM2, TLE5, RPS28, RBIS, RPL23, RESF1, SELENOM, SEPTIN7, CXCR4, PNRC2, RPL24, IFITM2, RPS29, ATP5MC3, HLA-DRA, RPL6, COMMD6, SF1, RPL37, CD52, TOMM7

Column: 41598_2024_68109_MOESM2_ESM.xlsx-B_Cell_Clusters-Unnamed_4
Genes (194): SNX2, RASGRP2, HHEX, RPS15A, PAX5, RPL36, REL, SWAP70, TUBA1A, RPLP2, PABPC1, PKIG, ARHGDIB, PPIA, CD52, RPS28, ARPC1B, RPS14, RPL34, HLA-DMA, RPL26, RPL12, ADK, FCRL1, HVCN1, CD37, CHI3L2, RPL18A, RPL8, LBH, RPL35A, PLAC8, BTK, CALHM6, NACA, LYL1, LIMD2, RPL35, HLA-DRA, RPL39, BANK1, IL4R, PLEKHF2, STX7, HLA-E, CD79B, RPS16, RPL23A, MYL12A, SELL, VPREB3, RPL14, CYBB, RPS25, PTPRCAP, RPS4X, UBA52, ZFP36L1, CSK, TMSB10, RPL29, LY86, RPL10, MS4A1, TLE5, LTB, RALGPS2, RPS7, AFF3, MT-ND3, IRF8, RAC2, RPS27, HLA-DQA2, CD69, RPSA, ARHGAP24, ACTB, NCF1, BTG1, ARPC3, TNFAIP8, RPL21, HLA-DPA1, RPL22, CD79A, RPL37A, RPS9, LAPTM5, RPS12, RPS27A, RPL6, SPIB, CD40, FCMR, HLA-DPB1, DCK, TLR10, CD19, EVL, RPS8, POLD4, RPS6, RPS24, RPS21, C1orf162, FAU, LYSMD2, RPL15, STK17A, CD74, TRAF3IP3, HLA-DRB5, GAPT, TOMM7, FOXP1, COMMD6, EEF1A1, FCER2, RPS23, RPL30, MT-ND4L, SEPTIN7, BTLA, RPL28, RPS29, GRK3, RPL37, UCP2, RPL10A, HLA-DQA1, CD22, SH3BGRL3, RPS3A, PFDN5, TMSB4X, CORO1A, BCL11A, HLA-DQB1, RIPOR2, MT-CO1, SEPTIN9, MT-CO3, SP110, YBX3, SP100, HNRNPA1, ADAM28, RPL13, GPSM3, TCL1A, HLA-DRB1, HLA-DOA, LAT2, CEMIP2, RPL38, CD48, ITGB2, RPS13, EEF1B2, CD72, PTPN6, RPL5, RPL9, RPL27, RPS19, CYB561A3, NIBAN3, RPS3, FOS, RPL11, RPL3, RPL32, RPS5, HLA-DMB, DUSP1, PTPRC, RPL18, SYPL1, CD200, MEF2C, RGS19, RCSD1, RPS15, JUNB, MT-ATP8, BLK, PTMA, RPS18, RPL19, CD53, IFITM2, TBC1D10C, CXCR4

Column: 41598_2024_68109_MOESM2_ESM.xlsx-B_Cell_Clusters-Unnamed_5
Genes (192): RPS7, ANKRD44, TRIM22, LAPTM5, RPS27, SP110, CD79A, RPS27A, ATP5MG, NSD3, CD19, BLK, SYPL1, UBA52, COL19A1, MS4A1, MT-ATP8, ARHGDIB, MT-ND2, RPS17, RPS21, HLA-DMB, VPREB3, MT-ND1, RNASEK, HLA-DRB5, STX7, SF1, MT-CO1, RPL7, TUT4, BCL11A, LY86, TMBIM4, RIPOR2, RPL18, SARAF, PKIG, TRAF5, RPS15A, HVCN1, RPL32, SP100, ARHGAP24, RPS3A, TNFAIP8, PPIA, HLA-DQA1, LSM8, AFF3, LBH, RPS13, RPL31, RPL36, RPS18, SELL, RPS19, UQCR11, RPL26, RPSA, RPL37, NOP53, TMEM154, FCER2, PTPN6, ATP5MC2, IKZF3, NIBAN3, PTPRC, CD22, RPL5, RPS14, FOXP1, RPL19, TAGLN2, RPL38, HLA-DRB1, CD74, MT-CYB, INPP5D, CD82, RPL22, FUS, MTPN, PDE4B, LIMD2, RPS6, ARPC3, RPS16, SH3BGRL3, PLEKHA2, RPL12, CD52, HLA-A, SPIB, HLA-DRA, RPS15, BANK1, CD37, RCSD1, CCR7, RALGPS2, MT-ND5, LTB, TPM3, HLA-DPB1, MT-ND3, PLAC8, MT-CO2, IRF8, CIITA, TOMM7, RPL28, RPL29, RPL13, FCMR, ZFP36L1, RPL30, RPL39, RPL34, RPL23A, MEF2C, RACK1, BTG1, RASGRP2, SELENOF, EZR, ADAM28, MT-ND6, LAT2, MTSS1, MT-ND4L, TXNIP, RPS8, FXYD5, RPS23, PTMA, HLA-E, PRKCB, RPL11, STK17A, RPL8, PAX5, RPL9, SYNGR2, EEF1A1, TNFRSF13C, EEF1G, HLA-DPA1, CD79B, CEMIP2, RPL14, RPL10A, RPL13A, PNISR, SELENOH, HLA-DQB1, CD48, HLA-DMA, POU2F2, UCP2, UTRN, PARP15, SWAP70, RPS25, RPL27, TRAF3IP3, SNX2, RPS24, CD72, GPSM3, YWHAZ, RPS12, RPL17, FCRL1, SCIMP, ATP5F1E, CORO1A, RPLP2, RPL21, RPL18A, RPS28, MT-CO3, IKZF1, REL, FAU, RPL35A, RPS3, RPS5, RPS29, PFDN5, PABPC1

Column: 41598_2024_68109_MOESM2_ESM.xlsx-B_Cell_Clusters-Unnamed_6
Genes (189): RPS25, RPL10, TXNIP, RPS2, RPS24, RPL14, RPLP2, MAL, FYN, LCK, RORA, HNRNPA1, SRGN, TCF7, RPS3, RPL38, GIMAP1, PTGER4, RPS8, NAP1L1, CD84, RACK1, RPL17, RPS27A, CD3G, PPP1R2, RNF125, CD2, RPS19, RPS15A, CREM, RPL12, RPL36, RPL23, FXYD5, RPS11, RPL27, AAK1, SEPTIN9, RPSA, RPS10, TSC22D3, PIK3R1, RPS18, FYB1, RPL9, CD3E, TNFAIP3, RPL24, GIMAP4, SPOCK2, RPL13A, PIK3IP1, RPS23, CYTIP, ELF1, GIMAP5, ATP5F1E, RPS13, C12orf57, RPL7, CXCR4, GCC2, CRYBG1, PRKCH, PTPRC, LTB, RPL26, RPL23A, FKBP5, CELF2, GPRIN3, LEPROTL1, SAMHD1, GPR183, RAPGEF6, RPL5, HCST, CD3D, ARHGDIB, RPS17, PABPC1, SESN3, RPS4Y1, UQCR11, NDUFB8, RPL32, CCND3, LCP2, NCOR2, NPM1, RPS4X, ZC3HAV1, PLAAT4, CAMK4, SLFN5, ITM2A, RPS16, TMEM123, RPS3A, DDX3X, STK4, ATP5MG, LEF1, BTG1, CLEC2D, LDHB, SRSF7, JUNB, HLA-A, SARAF, ANXA1, AREG, SDCBP, OXNAD1, HLA-F, RPL21, RPS27, RPS20, RPL28, CNOT6L, RPL11, PPP2R5C, BCL11B, IL7R, TLE5, EEF1G, TXK, ANKRD12, CD247, H3-3B, RPS14, RPL22, ZNF331, RPL36A, RPL34, RNF19A, SRSF5, GMFG, ARL4C, SYTL3, BTF3, LIME1, CALM1, RPS12, RPL13, SMAP2, CD48, STAT3, RPL18, RPS6, SEPTIN7, RPL30, RPL31, RPL27A, IPCEF1, RPL4, RPL10A, SELENOK, TMSB10, ETS1, CEMIP2, CD69, RPL35A, PCM1, TPT1, STK17B, TMSB4X, EIF3E, MT-ATP6, RESF1, MT-ND4, ITK, IL32, UBA52, SLA, RPL3, FOXP1, SEPTIN6, CD7, RPL19, TRIR, RPS29, KLF6, MBNL1, GIMAP7, EVL, NUCLEOLIN, CCR7

Column: 41598_2024_68109_MOESM2_ESM.xlsx-B_Cell_Clusters-Unnamed_7
Genes (200): CAPZA1, LAPTM5, UCP2, SYPL1, PSMA4, TERF2IP, DCK, MACROH2A1, DBI, LYPLAL1, IL4R, SLC25A3, EZR, PSMA2, CLTA, COMMD4, PTPRC, HLA-DPA1, TRAPPC1, RFTN1, ZNF106, RAP1B, DAAM1, HMGB2, PAG1, SNX5, MAP4K4, SNX3, STX7, TMEM123, TMSB4X, HLA-DMB, CSK, LYPLA1, CD79B, PNN, IMP4, BASP1, ARPC4, SYNE2, SERBP1, ZCCHC7, BLOC1S6, ETS1, LPP, LIMD2, RHOA, XRCC5, FKBP1A, TCL1A, GNG5, RGS10, MDH1, SKAP2, NCOA3, MYL6, FAM3C, TCEA1, SNRPB, LMO2, RHOH, HOPX, NEIL1, LCP1, SRP14, BCAS4, CLTC, MOB1A, MS4A1, TMED8, H3-3A, HNRNPA3, HMCES, HMGN2, CFL1, WIPF1, MBD4, MYO1E, ACTB, STAG3, GCHFR, RAN, OAZ1, CALM1, MYL12A, ARGLU1, GRB2, RABGAP1L, EAF2, CAPZB, ELF1, RFC1, ACTR2, ITGAE, MEF2C, VPREB3, PAX5, RGS13, SNRPG, ISG20, CAP1, CTSH, LIMS1, HNRNPM, ITSN2, HCLS1, HLA-DQA1, CPNE3, PPP1CA, GAPDH, MYBL1, CCDC69, CCT8, MTPN, TACC1, RASGRP3, SEC14L1, CALM2, DNMT1, CCDC88A, MYL12B, MRPL51, IRAG2, PFN1, PTMA, PPIA, PARP1, EPS15, RANBP2, FAM76B, GPR18, ACTR3, TLN1, SH3KBP1, SERF2, SNRPD1, ARPC5, TPM4, CCDC144A, ABRACL, HLA-DQB1, ACTG1, DEK, LBR, SLC25A5, COX6B1, HNRNPA2B1, UBE2J1, HNRNPA1, MIS18BP1, GCSAM, HMGN1, ARPC2, MARCKSL1, METAP2, MBNL1, BRK1, POLD4, HLA-DMA, BCL7A, TPM3, ARPC1B, MEF2B, ARPC3, HMGB1, ANP32B, SWAP70, HLA-DRB1, PRDX6, SRSF3, CHCHD2, TOP1, CORO1A, SHCBP1, FNBP1, PTTG1, ZFAND6, RNGTT, GMDS, CD53, NUCKS1, PRPSAP2, COXFA4, CBX3, POMP, ARHGDIB, HMGA1, CD22, IRF8, HLA-DRA, YWHAB, RBBP4, KLHL6, CYRIB, HLA-DPB1, TKT, S100A10, PPP2CA, NDUFV2, ZFP36L1
